Gene lists read by software from the paper's tables and supplementary files (Rummagene). Names were converted to human gene symbols, whatever the organism studied; row order is not kept.

Genes (163): AACS ACOT7 ACOT8 ADAM11 ADAP1 AEBP1 ANGPT1 ANO3 APBA2 ARHGDIG ARK2C ARL15 ARRDC4 ATP2B2 ATP2B3 ATP6V1G2 ATRNL1 B3GAT2 CA5B CCKBR CDH22 CEP15 CHRNB2 CNGA3 COL21A1 COX20 CPLX1 CPT1C DAGLA DLGAP1 DOC2A DPF1 DUSP6 EFNA3 EGF EGR3 EHD3 ELAVL4 ENC1 FABP3 FAP FIBIN FNDC5 FRMPD4 GABBR2 GABRA1 GABRA4 GABRA5 GABRG2 GALNT15 GALNT17 GDAP1L1 GFRA2 GJA1 GLRB GNG3 GOLIM4 HCN1 HCN2 HOMER1 HOPX HPCA HPRT1 HS3ST2 HS6ST3 IL12RB2 INA ISLR2 KCNF1 KCNJ6 KCNK9 KRT222 L1CAM LAMA4 LARGE1 LDB2 LINGO1 LIPH LMNTD1 MAN1A1 MAPK9 MET MMP17 MSC NAP1L2 NDFIP2 NEDD4L NEFH NEFL NEUROD6 NPTX2 NPTXR NRN1 NUAK1 ORAI2 OXR1 PARM1 PCDHB4 PCSK1 PDE2A PFKP PHACTR1 PIRT POPDC3 PPP1R16B PREP PRKCB PTPN3 PTPN5 PTPRN PTPRN2 QPCT RAB15 RAB27B RGS4 RGS7 RIMBP2 RIT2 RTN4RL1 SATB1 SERPINF1 SEZ6L2 SH3RF1 SLC17A7 SLC6A17 SLC6A7 SLC7A11 SLC7A14 SMYD2 SNAP25 SNTB1 SPTBN2 SSPN ST6GALNAC2 ST8SIA5 STMN2 STRBP STX1B SYN1 SYNGR3 SYT13 SYT4 SYT5 SYT7 TAFA1 TAS2R31 TIGAR TLN2 TMEM229B TOLLIP TOM1L1 TOMM22 TRIM36 TSPAN5 TTYH3 TXNIP UQCRH VCAM1 VCAN VEGFA WDR49 WIPF3 YWHAG
Column: supp_bht101_bht101supp_table6.xls-Suppl_Table_S5-Unnamed_1
Caption: Supplementary Data

Genes (298): ABHD1 ABHD16A ACTN1 ADCYAP1 ADD2 AGT AHCYL1 AJAP1 AP1AR AP2A1 AP3D1 APLP1 APOBEC3D ARFGEF3 ARHGAP44 ASPHD2 ATCAY ATP6V0D1 B3GAT3 B4GALNT1 BMPR2 BSCL2 C14orf93 C1orf52 C1orf87 CACNA2D1 CACNB1 CALB1 CALN1 CAMK1 CAMSAP2 CAP2 CCDC190 CCDC85A CCDC85B CCNA1 CCT4 CD109 CD81 CDK5 CDK5R2 CELF4 CFAP126 CFAP47 CHD3 CHIC1 CHM CHRNB2 CHST1 CHST2 CIITA CIMAP3 CLIP3 CMIP CNIH2 CNKSR2 CNTN5 CNTRL CPNE4 CPS1 CPT1C CRACDL CRMP1 CRTAP CTPS2 CXADR CYCS CYP27A1 CYP46A1 DBF4B DDR1 DERA DHX16 DLEC1 DLG2 DLG4 DNALI1 DNM1 DUSP3 EDA2R EEIG2 EHD3 EIF4G3 ENC1 ENSA FAM107A FAM156A FAM3C FBLL1 FBXO11 FKBP1A FRMPD4 FRY FSD1 GABBR2 GABRA4 GABRA5 GABRB3 GALNT15 GALNT17 GDAP1L1 GFM2 GLS GM2A GMPR GNA11 GNB1 GRIA3 GRIN2B GRM5 GSK3A GULP1 HCN1 HDGFL3 HECTD2 HESX1 HOMER1 HPCA HSP90AA1 HSPB8 HTR2A ICE1 ICMT IGHMBP2 INPP4A IRF2 ITGB4 ITPKB KCNC2 KCNF1 KCNH7 KCNJ6 KCNK1 KIAA1549L KIF3A KIF3C LAPTM4A LARP1 LCN12 LINGO1 LINGO2 LRRC8B LRRTM1 MAP2 MAPK1 MAPK9 MARCHF4 MARK1 MED8 MEGF8 MET MLF2 MMD MMP24 MRPL45 MRPS11 MYL12A MYL4 MYO5C NBEA NCKAP1 NDUFV2 NEDD4L NLGN1 NOLC1 NPTX2 NPTXR NRXN3 NUAK2 NUDT14 OAZ1 OLFM1 ORAI2 OTUB2 PADI2 PARP4 PARP6 PCDH8 PDE2A PGAM2 PGBD5 PHACTR1 PHAF1 PI16 PLCE1 PLEKHO2 PLPPR4 PLPPR5 PLSCR4 PLXNA4 POGLUT3 POM121 POMK PPP1R16B PPP6R1 PRDX6 PRKCB PRKCZ PSMD8 PTPRCAP PTPRE PTPRR PTPRS PTTG1IP RAB11FIP2 RAB11FIP4 RAB15 RAB39B RAB6A RAB6B RAP2A RB1CC1 RBFOX2 RGS7BP RHBDD1 RILPL1 RIMBP2 RIMKLB RIPOR1 RNASE6 RNF14 RNF175 RPP14 RPS6KL1 RTN4RL1 SCAI SCAMP1 SCG2 SCHIP1 SCOC SCYL1 SEPTIN3 SHANK1 SHMT1 SLBP SLC10A7 SLC17A6 SLC1A1 SLC24A5 SLC25A4 SLC27A4 SLC44A2 SLC4A3 SLC7A14 SLC9A9 SMAD9 SMPD3 SORCS3 SPRED1 SRGAP1 SRSF9 SSPN ST8SIA3 STAT5A STOML2 SV2B SYNDIG1 SYNJ1 SYT13 SYT5 SYT7 TAFA1 TERF1 TFAP4 TIMM17B TIMM50 TMCO6 TMEM123 TMEM132A TMEM183A TPGS2 TPK1 TRAPPC3 TRIM32 TRIM45 TRUB2 TSC22D2 TTC9B TTPAL TTYH3 TXNDC9 UBE2K UBR3 UPP1 VAMP3 VLDLR WDR44 WDR49 WLS WRNIP1 WWOX XRCC6 ZBTB39 ZMYND19 ZNF107 ZNF215 ZNF618 ZNF766
Column: supp_bht101_bht101supp_table4.xls-Suppl_Table_S3-Unnamed_2
Caption: Supplementary Data

Genes (17): ADGRE1 AIF1 AQP4 CHGA ENO2 LGALS3 MAG MOG NEFH NEFL NEFM S100B SNAP25 SOX10 SYP SYT1 TUBB
Column: bht101.nxml--Cell_type
Caption: for 4 major types of brain cells, namely, neurons, astrocytes, oligodendrocytes, and microglia (Table **2**)  Altered expression levels of marker genes for various brain cell types in AD brainsMarker geneAstrocytesS100BAQP4MeanSDOligodendrocytesSOX10MOGMAGMicrogliaAIF1LGALS3EMR1NeuronsENO2CHGATUBBSYPNEFHNEFMNEFLSNAP25SYT1

Genes (984): AACS ABCA3 ABHD12 ABHD14A ABHD16A ABHD16B ABHD17A ABHD6 ABLIM2 ACAP2 ACKR3 ACLY ACOT2 ACOT7 ACOT8 ACSBG2 ACTR1A ACTR3B ADAM11 ADAMTSL3 ADAP1 ADARB1 ADCK5 ADCY3 ADCY9 ADGRB2 ADRB2 AEBP1 AGAP3 AGMAT AHCY AHNAK ALG10 ALKBH6 AMBRA1 ANGPT1 ANK2 ANKRD39 ANKRD53 ANO3 ANO9 ANTXR2 ANXA6 AP1M1 AP1S1 AP2A1 AP2A2 AP3B2 AP3D1 AP3S1 APBA2 APBB1 APBB3 APLN APOO ARFGEF1 ARFGEF3 ARHGDIA ARHGDIG ARHGEF10 ARHGEF26 ARK2C ARL15 ARL8B ARMC1 ARMCX3 ARNT2 ARPC4 ARRDC4 ART1 ASAH2 ASAP2 ASB6 ASPDH ATCAY ATG12 ATG4B ATG9A ATL1 ATP13A2 ATP1A3 ATP1A4 ATP2A1 ATP2B2 ATP2B3 ATP5MJ ATP5MK ATP5PF ATP6V0B ATP6V0C ATP6V0D1 ATP6V1C1 ATP6V1D ATP6V1E1 ATP6V1G2 ATRNL1 ATXN7L3 AVL9 AVPI1 AWAT2 B3GALT5 B3GAT2 B3GAT3 B4GALT3 B4GALT7 BABAM1 BAD BBS7 BCAS3 BCL2L15 BCL7B BEAN1 BEGAIN BEND5 BEND6 BEX2 BLOC1S6 BLTP3B BMS1 BNIP2 BNIP3 BPIFA1 BRF1 BRSK2 BRWD3 BTBD1 BZW2 C11orf21 C12orf43 C14orf132 C15orf62 C1orf50 C1orf52 C2orf69 C3orf52 C8orf74 CA5B CACNB1 CAMKK1 CAMSAP3 CAMTA1 CAPN1 CAPRIN1 CARNMT1 CASTOR2 CASZ1 CBX6 CCDC106 CCDC124 CCDC136 CCDC40 CCDC92 CCKBR CCL5 CCNA1 CCNC CCNDBP1 CCSER2 CCT2 CCT3 CCT4 CD200 CD40 CD96 CD99L2 CDC5L CDH22 CDK10 CDK16 CDX2 CEACAM16 CELF5 CEP15 CEP170B CEP41 CEP63 CERT1 CFAP91 CGREF1 CHAC1 CHID1 CHRM1 CHRNB2 CHST1 CHST10 CILP2 CISD1 CISD2 CLCN4 CLDND2 CLIP3 CLOCK CLPTM1 CLPTM1L CLTCL1 CMIP CMSS1 CNGA3 CNIH2 CNST COL13A1 COL21A1 COL8A2 COLEC12 COMMD8 COPE COPG1 COPS4 COPS5 COPS7B COQ8A CORO2B COX20 CPLX1 CPT1C CPTP CRACDL CRB1 CRCT1 CRMP1 CRTAP CSAG2 CSNK1D CSRP1 CSTPP1 CTIF CTNNBIP1 CTSG CUL1 CXXC1 CYCS CYP8B1 CYRIA CYTH2 CYTH3 DAGLA DAO DBNL DCAF11 DCLK1 DCTN1 DCTN2 DCTN3 DDX41 DDX49 DHRS7C DIPK1B DLG4 DLGAP1 DMAC2 DMC1 DNAJA4 DNAJB13 DNAJC11 DNAJC27 DNAJC28 DOC2A DOP1B DPF1 DPYSL4 DRC10 DSTN DUSP3 DUSP6 E2F2 EDA EDC4 EEF1A2 EFNA2 EFNA3 EFNB3 EFR3B EFTUD2 EGF EGFLAM EGR3 EHD3 EI24 EIF4G3 EIF6 ELAVL4 ELP5 ENC1 EPB41L3 EPHB2 EPS8L3 ERAL1 ERCC1 ERCC2 ETF1 FABP3 FAM171A2 FAM216A FAM241A FAP FAR2 FASLG FASTKD1 FASTKD4 FBXO24 FBXO27 FBXO28 FBXO31 FBXO9 FCRL6 FERRY3 FGD3 FIBIN FIBP FKBP1A FKBP8 FMO2 FNDC4 FNDC5 FOXB2 FOXE1 FOXO1 FOXRED1 FRMD4A FRMPD4 FSCN1 FSD1 FURIN FXR2 FXYD2 FYRD1 GABARAPL1 GABBR2 GABRA1 GABRA4 GABRA5 GABRG2 GAK GALNT15 GALNT17 GALNT3 GALNT9 GAS2L3 GAS7 GBX2 GDAP1L1 GDE1 GDPD1 GET4 GFI1B GFOD2 GFRA2 GFUS GGA3 GGT7 GJA1 GLRB GLS GNA11 GNAQ GNG3 GOLIM4 GOT2 GPC1 GPD1L GPR171 GPRIN2 GPS1 GRAMD2B GRAMD4 GRK6 GRM3 GSK3A GSK3B GSS GTF3C1 GUK1 H2AC12 H2AC13 H2AJ H3-3B HAL HCN1 HCN2 HECW2 HIPK3 HMBOX1 HMCN2 HMGA1 HMOX2 HNRNPDL HOMER1 HOPX HOXB3 HPCA HPRT1 HS3ST2 HS6ST3 HSP90AA1 HTT HYOU1 ICMT IFNL2 IGF2BP1 IHO1 IKBKE IL12RB2 IL18R1 IL36R IL9R IMP4 INA INPP5A INTS9 IP6K1 ISCA1 ISG20 ISLR2 ITGB7 ITGB8 JAZF1 KANK1 KATNB1 KCND3 KCNF1 KCNJ6 KCNK1 KCNK10 KCNK17 KCNK9 KCP KGD4 KIAA1191 KIF1A KIF27 KIF5C KIFC3 KLB KLC2 KLF10 KLHL29 KLHL35 KNSTRN KPNA2 KPNA6 KPNA7 KREMEN2 KRT222 KRT34 KRT38 KRT71 KRT76 KRTAP2-4 KRTCAP3 L1CAM LAGE3 LAMA4 LARGE1 LARP1 LARP4B LCE1D LDB2 LDHA LIMK1 LINGO1 LIPH LMNTD1 LMTK2 LPCAT1 LRAT LRFN3 LRPAP1 LRRC15 LSM3 LTB LY6E LYSMD2 MAD2L1BP MAEA MAN1A1 MAP1LC3A MAP1S MAP2K7 MAP4K2 MAP9 MAPDA MAPK13 MAPK8IP3 MAPK9 MAPRE3 MARCHF4 MARCHF9 MAST1 MASTL MATN4 MBD3L2 MBOAT7 MCAT MCOLN1 MDFIC MED15 MED24 MEGF8 MET METTL18 MFSD12 MFSD6 MGAT4B MGST3 MICA MICAL2 MIMS2 MKKS MKRN2 MLF2 MLLT11 MMD MMEL1 MMP15 MMP17 MOV10L1 MPC2 MPP1 MPP2 MPV17 MRAP MRPL21 MRPL44 MRPL45 MRPS11 MRPS18A MRPS2 MRPS24 MRTFA MSC MT1F MT4 MTA3 MTMR9 MTOR MYADM MYG1 MYO5A MYOM1 MYOM3 NAA10 NAB2 NACC1 NAP1L1 NAP1L2 NAPA NARF NBPF12 NBPF14 NBPF15 NBPF20 NCK2 NDFIP2 NDRG3 NDUFA12 NDUFA2 NDUFA9 NDUFAB1 NDUFB10 NDUFB3 NDUFS4 NDUFS8 NDUFV1 NDUFV2 NECAP1 NEDD4L NEFH NEFL NETO1 NEU1 NEUROD6 NF1 NIT1 NLRP5 NME1 NOLC1 NOTUM NPPB NPTX2 NPTXR NRN1 NRSN2 NRXN2 NSUN4 NUAK1 NUDT14 NUMBL NXPE2 NYX OAZ1 OLA1 OLFM1 OR2Z1 OR6N1 ORAI2 OSBP2 OTUB2 OTUD5 OTUD6A OXCT1 OXR1 P2RX1 PARD3B PARM1 PAX3 PCDH1 PCDH7 PCDHB4 PCGF3 PCSK1 PDCL2 PDE2A PEF1 PELI3 PEMT PES1 PFDN1 PFKP PFN2 PGAM5 PGK1 PHACTR1 PHETA2 PHEX PID1 PIGS PIGT PIH1D1 PIM3 PIN1 PIP5K1C PIRT PITRM1 PKM PLBD2 PLD3 PLPBP PLXNA1 PNMA1 PNMA8A POGLUT3 POLB POLR2A POLR2E POLR2I POLR2K POLR3C POM121 POM121C PON1 POP4 POP7 POPDC3 PORCN PPIG PPME1 PPP1CA PPP1R16B PPP2R2B PPP2R2C PRAG1 PRDM10 PREP PRKACA PRKCB PRKCD PRKCZ PSMB7 PSMC3 PSMC4 PSMD8 PSME3 PTH2 PTMA PTPA PTPN3 PTPN4 PTPN5 PTPRA PTPRN PTPRN2 PVR QPCT RAB11A RAB11FIP4 RAB15 RAB27A RAB27B RAB39B RAB40C RAB6A RAC3 RAD23A RAN RAPH1 RASL10A RBFOX2 RBM18 RBP2 REEP1 REEP2 REEP5 RESF1 REXO1 RFK RGP1 RGS4 RGS7 RHBDD1 RIC8A RIMBP2 RIMS1 RIPPLY2 RIT2 RNF111 RNF126 RNF151 RNF167 RNF187 RNFT2 RNMT RORC RPA3 RPP14 RPTN RPUSD3 RRP36 RTBDN RTN2 RTN4RL1 RUNDC1 RUSC2 RUVBL2 SACK1H SAMM50 SAPCD1 SATB1 SBNO1 SCAF1 SCG3 SCGB1C1 SCHIP1 SCYL1 SDAD1 SEMA4F SERGEF SERPINF1 SEZ6L2 SF3A1 SFXN1 SFXN3 SGSM1 SH2D2A SH2D4A SH3BP5 SH3KBP1 SH3RF1 SHANK1 SLA2 SLC17A7 SLC25A22 SLC25A4 SLC25A44 SLC26A1 SLC26A5 SLC27A4 SLC27A6 SLC28A1 SLC2A6 SLC35G5 SLC36A2 SLC36A3 SLC38A7 SLC44A2 SLC45A1 SLC4A3 SLC68A1 SLC6A16 SLC6A17 SLC6A7 SLC7A11 SLC7A14 SLC9A1 SLX9 SMAP2 SMARCA4 SMARCD1 SMG7 SMUG1 SMYD2 SNAP25 SNAPC2 SNCB SNRNP25 SNTB1 SOCS7 SOX14 SPAST SPATA21 SPATC1 SPG7 SPINK7 SPMAP2 SPRED1 SPRED2 SPSB4 SPTBN2 SPX SRM SRPK2 SSPN ST6GALNAC2 ST8SIA5 STAU2 STIL STK25 STK33 STMN2 STOML1 STRBP STRN4 STS STUB1 STX1B STXBP1 SUPT6H SURF2 SYMPK SYN1 SYNGR1 SYNGR3 SYNM SYP SYT11 SYT13 SYT4 SYT5 SYT7 TACO1 TAFA1 TANGO2 TAS2R31 TAX1BP1 TBC1D10A TBC1D10B TBC1D22B TBC1D25 TBCB TCERG1L TCHHL1 TDRKH TEKTL1 TENT5A TET3 TFPT TGFBRAP1 THOC5 THOP1 THY1 TIGAR TIMM10B TIMM17A TIMM50 TLE1 TLN2 TLR9 TMCC1 TMEM102 TMEM139 TMEM151A TMEM183A TMEM229B TMEM39B TMEM59L TMEM63B TMEM70 TMSB10 TMUB2 TNFRSF11A TNPO2 TOLLIP TOM1L1 TOM1L2 TOMM22 TOMM70 TPD52L2 TPGS2 TPI1 TPSAB1 TPX2 TRAPPC9 TRIM31 TRIM36 TRIM52 TRIO TRNP1 TRPM2 TRUB2 TSC2 TSG101 TSPAN17 TSPAN5 TTBK1 TTBK2 TTC1 TTC9 TTC9B TTL TTLL1 TTPAL TTYH3 TUBB2A TUBG1 TWF2 TXNIP TXNL1 UAP1 UBASH3A UBE2E3 UBE2F UBE2N UBE2O UBE2W UBE2Z UBL4A UBR7 UNC5A UQCR11 UQCRC1 UQCRFS1 UQCRH UROS USP5 USP6NL UTF1 UTP4 VAC14 VAMP2 VAPB VARS1 VCAM1 VCAN VEGFA VLDLR VPS37C VPS4A VPS53 VTA1 WDR49 WDR74 WEE1 WFDC12 WIPF3 WNT10B WWOX XAGE1B XYLT1 XYLT2 YDJC YIF1B YRDC YWHAB YWHAG ZBED8 ZBTB35 ZC3H18 ZC3H3 ZC3H6 ZCCHC2 ZDHHC5 ZER1 ZFAND2A ZFTRAF1 ZNF12 ZNF24 ZNF568 ZNF593 ZNF597 ZNF621 ZNF681 ZNF852 ZNRD2 ZPR1 ZSCAN32
Column: supp_bht101_bht101supp_table5.xls-Suppl_Table_S4-Unnamed_1
Caption: Supplementary Data

Genes (14): AEBP1 ANXA1 CP GALNT15 HPCA NEUROD6 PCSK1 PCSK2 PCSK5 PCSK6 PCSK7 RAB27B RPH3A SV2B
Column: supp_bht101_bht101supp_table8.xls-Suppl_Table_S7-Supplementary_Table_S8_Verification_of_microarray_data_by_quantitative_RT-PCR
Caption: Supplementary Data

Genes (15): ACTB AEBP1 ANXA1 CP GALNT15 GAPDH HPCA NEUROD6 PCSK1 PCSK2 PCSK5 PCSK6 PCSK7 RAB27B SV2B
Column: supp_bht101_bht101supp_table1.xls-Suppl_Table_S1-Supplementary_Table_S1_List_of_primers_used_in_this_study
Caption: Supplementary Data

Paper: PMC4128707
